Source: Rummagene, which extracts columns of genes from supplementary tables. Genes are given as human symbols even where the study used another organism, and not in the table's order.

Genes (25): ARSA, ARSB, ASAH1, CTSA, CTSD, FUCA1, GAA, GALC, GBA1, GLA, GLB1, GNPTAB, GUSB, HEXA, HEXB, IDS, LIPA, MAN2B1, MCOLN1, NEU1, NPC1, PPT1, PSAP, SMPD1, TPP1
Column: ijms-26-06275.nxml-Table_1-Gene

Paper: PMC12249646
